Gene lists read by software from the paper's tables and supplementary files (Rummagene). Names were converted to human gene symbols, whatever the organism studied; row order is not kept.

Genes (394): ABCE1 ACO1 ACTN1 ACTN4 ADD1 ADK AGFG1 AHCYL2 AHNAK AIMP1 ALDH1A1 ALDH1L1 ALDOA ANKRD17 ANXA11 ANXA2 ANXA7 APEX1 APOBEC3C APOBEC3F ARCN1 ARF1 ARPC1B ASS1 ATP1A1 ATP5F1A ATP5F1B BASP1 BFAR BTF3 BUB3 BZW1 BZW2 CANX CAT CAVIN1 CC2D1B CCT2 CCT3 CCT4 CCT5 CCT6A CCT6B CCT7 CCT8 CD44 CFL1 CIRBP CLTC CNBP CNOT4 CNP COPA COPB1 COPG1 CORO1A CORO1B CPEB3 CPNE3 CRIP2 CRYAB CSRP1 CSTB CTNNA1 DARS1 DAZAP1 DBI DCD DDX17 DDX21 DDX3X DDX3Y DDX5 DHX15 DHX9 DKC1 DMGDH DNAJA1 DSP DYNC1H1 EEF1A1 EEF1A2 EEF1G EEF2 EFTUD2 EHD1 EIF2S1 EIF2S3 EIF3A EIF3B EIF3C EIF3CL EIF3E EIF3L EIF4A1 EIF4A3 EIF4E EIF5A EIF5A2 EIF5AL1 ELAPOR1 ELAVL1 ENO1 ENOX1 EPHA2 EPHB2 EPRS1 ETF1 EZR F11R FARSA FARSB FASN FDPS FHL1 FKBP4 FKBP7 FLNA FN1 FXR1 GANAB GARS1 GCN1 GDI2 GIPC1 GLRX3 GNB1 GNB2 GRB2 GSTP1 H1-1 H1-2 H1-4 H1-5 H4C1 H4C11 H4C12 H4C13 H4C14 H4C15 H4C16 H4C2 H4C3 H4C4 H4C5 H4C6 H4C8 H4C9 HARS2 HLA-A HMGB1 HNRNPA0 HNRNPA1 HNRNPA1L2 HNRNPA2B1 HNRNPC HNRNPCL1 HNRNPD HNRNPDL HNRNPF HNRNPH1 HNRNPH3 HNRNPK HNRNPL HNRNPM HNRNPR HNRNPU HOOK1 HSP90AA1 HSP90AB1 HSP90B1 HSPA1A HSPA1B HSPA1L HSPA2 HSPA4 HSPA5 HSPA6 HSPA8 HSPA9 HSPB1 HSPD1 HYOU1 IDH1 IFI44L IGF2BP1 IMPDH2 IPO5 ITGB4 KPNA2 KPNB1 KRT18 LDHA LDHAL6A LDHAL6B LDHB LDHC LGALS1 LGALS3 LLGL2 LMNA LRP1 MACROH2A1 MAGOH MARS1 MAT2A MDH1 MDH2 MOV10 MSN MTHFD1 MYH9 NAP1L1 NAP1L4 NCAM1 NDRG1 NME1 NMT1 NPM1 NQO1 NUCLEOLIN NUDT21 NUDT5 NUP98 P4HB PAAF1 PABPC1 PABPC4 PABPN1 PAFAH1B3 PAICS PARP1 PCBP1 PCBP2 PDCD6IP PDIA3 PDIA4 PEBP1 PFN1 PHGDH PIN4 PKM PLEC POLR2B PPIA PPIB PPP1CC PRDX1 PRDX3 PRKDC PRMT1 PRPF19 PRPF8 PSMA1 PSMA6 PSMB1 PSMC1 PTBP1 PTPRC PTPRJ PURA QSOX1 RACK1 RALY RAN RBM25 RBM3 RCC2 RDX RIDA RNH1 RPL10A RPL12 RPL13 RPL13A RPL14 RPL17 RPL18 RPL18A RPL19 RPL22 RPL23 RPL23A RPL24 RPL27 RPL28 RPL3 RPL30 RPL31 RPL32 RPL35 RPL35A RPL38 RPL4 RPL5 RPL7A RPL7L1 RPL8 RPLP2 RPN1 RPS10 RPS12 RPS13 RPS14 RPS15 RPS16 RPS17 RPS18 RPS19 RPS2 RPS20 RPS24 RPS25 RPS27 RPS27A RPS4X RPS4Y1 RPS4Y2 RPS5 RPS6 RPS7 RPS8 RPS9 RPSA RTCA RTCB RTN4 S100A4 SBDS SDCBP SDCBP2 SEPTIN7 SERPINH1 SFN SFPQ SLC16A3 SLC3A2 SND1 SNRNP200 SNRPA SNRPD3 SNRPE SNUPN SPTA1 SRP14 SRP72 SRSF3 SRSF7 SSRP1 ST13 STRAP STRBP SUMO1 SUMO2 SYNCRIP TAGLN2 TCP1 TEP1 TES TFRC TIAL1 TKT TLN1 TMED10 TNC TNPO1 TOP2A TPT1 TRDMT1 TTN TWF2 TXN TXNDC2 TXNDC8 UBA1 UBA52 UBC UBE2N UPF1 VCP VIM WARS1 WDR1 XPO5 XPOT XRCC5 YBX1 YWHAB YWHAE YWHAG YWHAH YWHAQ YWHAZ ZC3HAV1
Column: mmc5.xlsx-B_Virions_RBPome-GENES

Genes (393): ABCE1 ACO1 ACTN1 ACTN4 ADD1 ADK AGFG1 AHCYL2 AHNAK AIMP1 ALDH1A1 ALDH1L1 ALDOA ANKRD17 ANXA11 ANXA2 ANXA7 APEX1 APOBEC3C APOBEC3F ARCN1 ARF1 ARPC1B ASS1 ATP1A1 ATP5F1A ATP5F1B BASP1 BFAR BTF3 BUB3 BZW1 BZW2 CANX CAT CAVIN1 CC2D1B CCT2 CCT3 CCT4 CCT5 CCT6A CCT6B CCT7 CCT8 CD44 CFL1 CIRBP CLTC CNBP CNOT4 CNP COPA COPB1 COPG1 CORO1A CORO1B CPEB3 CPNE3 CRIP2 CRYAB CSRP1 CSTB CTNNA1 DARS1 DAZAP1 DBI DCD DDX17 DDX21 DDX3X DDX3Y DDX5 DHX15 DHX9 DKC1 DMGDH DNAJA1 DSP DYNC1H1 EEF1A1 EEF1A2 EEF1G EEF2 EFTUD2 EHD1 EIF2S1 EIF2S3 EIF3A EIF3B EIF3C EIF3CL EIF3E EIF3L EIF4A1 EIF4A3 EIF4E EIF5A EIF5A2 EIF5AL1 ELAPOR1 ELAVL1 ENO1 ENOX1 EPHA2 EPHB2 EPRS1 ETF1 EZR F11R FARSA FARSB FASN FDPS FHL1 FKBP4 FKBP7 FLNA FN1 FXR1 GANAB GARS1 GCN1 GDI2 GIPC1 GLRX3 GNB1 GNB2 GRB2 GSTP1 H1-1 H1-2 H1-4 H1-5 H4C1 H4C11 H4C12 H4C13 H4C14 H4C15 H4C2 H4C3 H4C4 H4C5 H4C6 H4C8 H4C9 HARS2 HLA-A HMGB1 HNRNPA0 HNRNPA1 HNRNPA1L2 HNRNPA2B1 HNRNPC HNRNPCL1 HNRNPD HNRNPDL HNRNPF HNRNPH1 HNRNPH3 HNRNPK HNRNPL HNRNPM HNRNPR HNRNPU HOOK1 HSP90AA1 HSP90AB1 HSP90B1 HSPA1A HSPA1B HSPA1L HSPA2 HSPA4 HSPA5 HSPA6 HSPA8 HSPA9 HSPB1 HSPD1 HYOU1 IDH1 IFI44L IGF2BP1 IMPDH2 IPO5 ITGB4 KPNA2 KPNB1 KRT18 LDHA LDHAL6A LDHAL6B LDHB LDHC LGALS1 LGALS3 LLGL2 LMNA LRP1 MACROH2A1 MAGOH MARS1 MAT2A MDH1 MDH2 MOV10 MSN MTHFD1 MYH9 NAP1L1 NAP1L4 NCAM1 NDRG1 NME1 NMT1 NPM1 NQO1 NUCLEOLIN NUDT21 NUDT5 NUP98 P4HB PAAF1 PABPC1 PABPC4 PABPN1 PAFAH1B3 PAICS PARP1 PCBP1 PCBP2 PDCD6IP PDIA3 PDIA4 PEBP1 PFN1 PHGDH PIN4 PKM PLEC POLR2B PPIA PPIB PPP1CC PRDX1 PRDX3 PRKDC PRMT1 PRPF19 PRPF8 PSMA1 PSMA6 PSMB1 PSMC1 PTBP1 PTPRC PTPRJ PURA QSOX1 RACK1 RALY RAN RBM25 RBM3 RCC2 RDX RIDA RNH1 RPL10A RPL12 RPL13 RPL13A RPL14 RPL17 RPL18 RPL18A RPL19 RPL22 RPL23 RPL23A RPL24 RPL27 RPL28 RPL3 RPL30 RPL31 RPL32 RPL35 RPL35A RPL38 RPL4 RPL5 RPL7A RPL7L1 RPL8 RPLP2 RPN1 RPS10 RPS12 RPS13 RPS14 RPS15 RPS16 RPS17 RPS18 RPS19 RPS2 RPS20 RPS24 RPS25 RPS27 RPS27A RPS4X RPS4Y1 RPS4Y2 RPS5 RPS6 RPS7 RPS8 RPS9 RPSA RTCA RTCB RTN4 S100A4 SBDS SDCBP SDCBP2 SEPTIN7 SERPINH1 SFN SFPQ SLC16A3 SLC3A2 SND1 SNRNP200 SNRPA SNRPD3 SNRPE SNUPN SPTA1 SRP14 SRP72 SRSF3 SRSF7 SSRP1 ST13 STRAP STRBP SUMO1 SUMO2 SYNCRIP TAGLN2 TCP1 TEP1 TES TFRC TIAL1 TKT TLN1 TMED10 TNC TNPO1 TOP2A TPT1 TRDMT1 TTN TWF2 TXN TXNDC2 TXNDC8 UBA1 UBA52 UBC UBE2N UPF1 VCP VIM WARS1 WDR1 XPO5 XPOT XRCC5 YBX1 YWHAB YWHAE YWHAG YWHAH YWHAQ YWHAZ ZC3HAV1
Column: mmc5.xlsx-B_Virions_RBPome-Unnamed_1

Genes (368): ABCE1 ACO1 ACTN1 ADD1 ADK AGFG1 AHCYL2 AHNAK AIMP1 ALDH1A1 ALDH1L1 ALDOA ANKRD17 ANXA11 ANXA2 ANXA7 APEX1 APOBEC3C APOBEC3F ARCN1 ARF1 ARPC1B ASS1 ATP1A1 ATP5F1A ATP5F1B BASP1 BTF3 BUB3 BZW1 BZW2 CAT CAVIN1 CC2D1B CCT2 CCT3 CCT4 CCT5 CCT6A CCT6B CCT7 CCT8 CD44 CFL1 CIRBP CLTC CNBP CNOT4 CNP COPA COPB1 COPG1 CORO1A CORO1B CPEB3 CPNE3 CRIP2 CRYAB CSRP1 CSTB CTNNA1 DARS1 DAZAP1 DBI DCD DDX17 DDX21 DDX3X DDX3Y DDX5 DHX15 DHX9 DKC1 DMGDH DNAJA1 DSP DYNC1H1 EEF1A1 EEF1A2 EEF1G EEF2 EFTUD2 EHD1 EIF2S1 EIF2S3 EIF3A EIF3B EIF3C EIF3CL EIF3E EIF3L EIF4A1 EIF4A3 EIF4E EIF5A2 EIF5AL1 ELAPOR1 ELAVL1 ENO1 ENOX1 EPHA2 EPHB2 EPRS1 ETF1 EZR F11R FARSA FARSB FASN FDPS FHL1 FKBP4 FKBP7 FLNA FN1 FXR1 GANAB GARS1 GCN1 GDI2 GIPC1 GLRX3 GNB1 GNB2 GRB2 GSTP1 H1-1 H1-2 H1-4 H1-5 H4C1 H4C11 H4C12 H4C13 H4C14 H4C15 H4C16 H4C2 H4C3 H4C4 H4C5 H4C6 H4C8 H4C9 HARS2 HMGB1 HNRNPA0 HNRNPA1 HNRNPA1L2 HNRNPA2B1 HNRNPC HNRNPD HNRNPDL HNRNPF HNRNPH3 HNRNPK HNRNPM HNRNPU HOOK1 HSP90AA1 HSP90AB1 HSP90B1 HSPA2 HSPA4 HSPA5 HSPA6 HSPA8 HSPA9 HSPB1 HSPD1 IDH1 IFI44L IGF2BP1 IMPDH2 IPO5 ITGB4 KPNA2 KPNB1 KRT18 LDHAL6A LDHAL6B LDHB LDHC LGALS1 LGALS3 LLGL2 LMNA LRP1 MACROH2A1 MAGOH MARS1 MAT2A MDH1 MDH2 MOV10 MSN MTHFD1 MYH9 NAP1L1 NCAM1 NDRG1 NME1 NMT1 NPM1 NQO1 NUCLEOLIN NUDT21 NUDT5 NUP98 P4HB PAAF1 PABPC1 PABPC4 PABPN1 PAFAH1B3 PAICS PARP1 PCBP1 PCBP2 PDCD6IP PDIA3 PDIA4 PEBP1 PFN1 PHGDH PIN4 PKM PLEC POLR2B PPIA PPIB PPP1CC PRDX1 PRDX3 PRKDC PRMT1 PRPF19 PSMA1 PSMA6 PSMC1 PTBP1 PTPRJ PURA QSOX1 RACK1 RALY RAN RBM25 RBM3 RDX RIDA RPL10A RPL12 RPL13 RPL13A RPL14 RPL17 RPL18 RPL18A RPL19 RPL22 RPL23 RPL23A RPL24 RPL27 RPL28 RPL3 RPL30 RPL31 RPL32 RPL35 RPL35A RPL38 RPL4 RPL5 RPL7L1 RPL8 RPLP2 RPN1 RPS10 RPS12 RPS13 RPS14 RPS15 RPS16 RPS19 RPS2 RPS20 RPS24 RPS27 RPS27A RPS4X RPS4Y1 RPS4Y2 RPS5 RPS6 RPS7 RPS8 RPSA RTCA RTCB RTN4 S100A4 SBDS SDCBP SDCBP2 SEPTIN7 SERPINH1 SFN SFPQ SLC16A3 SLC3A2 SND1 SNRNP200 SNRPA SNRPD3 SNRPE SNUPN SPTA1 SRP14 SRP72 SRSF3 SRSF7 SSRP1 ST13 STRAP STRBP SUMO1 SUMO2 SYNCRIP TAGLN2 TCP1 TEP1 TES TFRC TIAL1 TKT TLN1 TMED10 TNC TNPO1 TOP2A TPT1 TRDMT1 TTN TWF2 TXN TXNDC2 TXNDC8 UBA1 UBA52 UBC UBE2N UPF1 VCP VIM WARS1 WDR1 XPO5 XPOT XRCC5 YBX1 YWHAB YWHAG YWHAH YWHAQ YWHAZ ZC3HAV1
Column: mmc5.xlsx-B_Virions_RBPome-ADDITIONAL_GENE_ANNOTATIONS

Genes (71): ADD1 AGFG1 ANKRD17 APOBEC3C APOBEC3F ATP1A1 CFL1 CIRBP CNBP CNOT4 CPEB3 DAZAP1 DDX3X DDX5 DSP EEF1A1 EHD1 ELAPOR1 ENOX1 EPRS1 FKBP7 FXR1 GLRX3 H1-4 HNRNPA0 HNRNPA1 HNRNPA2B1 HNRNPH3 HNRNPK HNRNPM HOOK1 HSPA1A HSPA1B HSPA8 HSPD1 IGF2BP1 KRT18 MOV10 MTHFD1 NAP1L1 NAP1L4 NUP98 PABPC1 PABPC4 PCBP1 PCBP2 PPIA RBM25 RBM3 RPL18 RPL30 RPL5 RPLP2 RPS10 RPS2 RPS25 RPS27A SDCBP SLC3A2 SNRPE SPTA1 SRP14 STRBP TFRC TIAL1 TRDMT1 UPF1 VIM YBX1 YWHAB ZC3HAV1
Column: mmc5.xlsx-C_RNAvirus_RBPome-GENES; mmc5.xlsx-C_RNAvirus_RBPome-Unnamed_1

Genes (67): ADD1 AGFG1 ANKRD17 APOBEC3C APOBEC3F ATP1A1 CFL1 CIRBP CNBP CNOT4 CPEB3 DAZAP1 DDX3X DDX5 DSP EEF1A1 EHD1 ELAPOR1 ENOX1 EPRS1 FKBP7 FXR1 GLRX3 H1-4 HNRNPA0 HNRNPA1 HNRNPA2B1 HNRNPH3 HNRNPK HNRNPM HOOK1 HSPA8 HSPD1 IGF2BP1 KRT18 MOV10 MTHFD1 NAP1L1 NUP98 PABPC1 PABPC4 PCBP1 PCBP2 PPIA RBM25 RBM3 RPL18 RPL30 RPL5 RPLP2 RPS10 RPS2 RPS27A SDCBP SLC3A2 SNRPE SPTA1 SRP14 STRBP TFRC TIAL1 TRDMT1 UPF1 VIM YBX1 YWHAB ZC3HAV1
Column: mmc5.xlsx-C_RNAvirus_RBPome-ADDITIONAL_GENE_ANNOTATIONS

Genes (274): ABCE1 ACO1 ACTN1 ACTN4 ADK AHCYL2 ALDH1A1 ALDH1L1 ALDOA ANXA11 ANXA2 ANXA7 APEX1 ARCN1 ARF1 ARPC1B ASS1 ATP1A1 ATP5F1A BASP1 BTF3 BUB3 BZW1 BZW2 CAVIN1 CCT2 CCT3 CCT4 CCT5 CCT6A CCT6B CCT7 CCT8 CD44 CFL1 CLTC CNP COPB1 COPG1 CORO1B CPNE3 CRIP2 CRYAB CSRP1 CSTB CTNNA1 DARS1 DBI DCD DDX17 DDX3Y DDX5 DHX15 DHX9 DMGDH DSP EEF1A1 EEF1A2 EEF1G EEF2 EHD1 EIF2S1 EIF2S3 EIF3B EIF3C EIF3CL EIF3E EIF3L EIF4A1 EIF4A3 EIF4E EIF5A EIF5AL1 ELAVL1 ENO1 EPHA2 EPHB2 EPRS1 ETF1 EZR FARSA FARSB FASN FDPS FKBP4 FLNA FN1 GDI2 GIPC1 GLRX3 GNB1 GNB2 GRB2 GSTP1 H4C1 H4C11 H4C12 H4C13 H4C14 H4C15 H4C16 H4C2 H4C3 H4C4 H4C5 H4C6 H4C8 H4C9 HARS2 HLA-A HMGB1 HNRNPA1 HNRNPA1L2 HNRNPA2B1 HNRNPC HNRNPCL1 HNRNPD HNRNPDL HNRNPH1 HNRNPK HNRNPL HNRNPU HSP90AA1 HSP90AB1 HSPA1A HSPA1L HSPA4 HSPA5 HSPA6 HSPA8 HSPB1 IDH1 IFI44L IMPDH2 IPO5 ITGB4 LDHA LDHAL6A LDHAL6B LDHC LGALS1 LGALS3 LLGL2 LMNA LRP1 MAGOH MARS1 MAT2A MDH2 MSN MTHFD1 MYH9 NCAM1 NDRG1 NME1 NPM1 NQO1 NUCLEOLIN NUDT5 PABPC4 PAFAH1B3 PAICS PARP1 PCBP1 PDCD6IP PDIA4 PEBP1 PFN1 PHGDH PKM PLEC PPIA PPIB PPP1CC PRDX1 PRMT1 PRPF19 PSMA1 PSMA6 PSMC1 RACK1 RAN RDX RIDA RPL10A RPL12 RPL13A RPL14 RPL17 RPL18 RPL18A RPL19 RPL22 RPL23 RPL23A RPL27 RPL28 RPL3 RPL31 RPL32 RPL35 RPL35A RPL38 RPL4 RPL5 RPL7A RPL8 RPS12 RPS13 RPS14 RPS15 RPS17 RPS18 RPS19 RPS20 RPS24 RPS25 RPS27 RPS27A RPS4X RPS4Y1 RPS4Y2 RPS5 RPS6 RPS7 RPS8 RPS9 RPSA RTCB RTN4 S100A4 SBDS SDCBP2 SEPTIN7 SERPINH1 SFN SFPQ SLC16A3 SLC3A2 SND1 SNRPA SNRPD3 SNRPE SRP72 ST13 STRAP SUMO2 SYNCRIP TAGLN2 TCP1 TES TFRC TKT TLN1 TMED10 TOP2A TPT1 TWF2 TXN TXNDC2 TXNDC8 UBA1 UBC UBE2N VCP VIM WDR1 XRCC5 YWHAB YWHAE YWHAG YWHAH YWHAQ YWHAZ
Column: mmc5.xlsx-D_-RNAvirus_RBPome-GENES

Genes (273): ABCE1 ACO1 ACTN1 ACTN4 ADK AHCYL2 ALDH1A1 ALDH1L1 ALDOA ANXA11 ANXA2 ANXA7 APEX1 ARCN1 ARF1 ARPC1B ASS1 ATP1A1 ATP5F1A BASP1 BTF3 BUB3 BZW1 BZW2 CAVIN1 CCT2 CCT3 CCT4 CCT5 CCT6A CCT6B CCT7 CCT8 CD44 CFL1 CLTC CNP COPB1 COPG1 CORO1B CPNE3 CRIP2 CRYAB CSRP1 CSTB CTNNA1 DARS1 DBI DCD DDX17 DDX3Y DDX5 DHX15 DHX9 DMGDH DSP EEF1A1 EEF1A2 EEF1G EEF2 EHD1 EIF2S1 EIF2S3 EIF3B EIF3C EIF3CL EIF3E EIF3L EIF4A1 EIF4A3 EIF4E EIF5A EIF5AL1 ELAVL1 ENO1 EPHA2 EPHB2 EPRS1 ETF1 EZR FARSA FARSB FASN FDPS FKBP4 FLNA FN1 GDI2 GIPC1 GLRX3 GNB1 GNB2 GRB2 GSTP1 H4C1 H4C11 H4C12 H4C13 H4C14 H4C15 H4C2 H4C3 H4C4 H4C5 H4C6 H4C8 H4C9 HARS2 HLA-A HMGB1 HNRNPA1 HNRNPA1L2 HNRNPA2B1 HNRNPC HNRNPCL1 HNRNPD HNRNPDL HNRNPH1 HNRNPK HNRNPL HNRNPU HSP90AA1 HSP90AB1 HSPA1A HSPA1L HSPA4 HSPA5 HSPA6 HSPA8 HSPB1 IDH1 IFI44L IMPDH2 IPO5 ITGB4 LDHA LDHAL6A LDHAL6B LDHC LGALS1 LGALS3 LLGL2 LMNA LRP1 MAGOH MARS1 MAT2A MDH2 MSN MTHFD1 MYH9 NCAM1 NDRG1 NME1 NPM1 NQO1 NUCLEOLIN NUDT5 PABPC4 PAFAH1B3 PAICS PARP1 PCBP1 PDCD6IP PDIA4 PEBP1 PFN1 PHGDH PKM PLEC PPIA PPIB PPP1CC PRDX1 PRMT1 PRPF19 PSMA1 PSMA6 PSMC1 RACK1 RAN RDX RIDA RPL10A RPL12 RPL13A RPL14 RPL17 RPL18 RPL18A RPL19 RPL22 RPL23 RPL23A RPL27 RPL28 RPL3 RPL31 RPL32 RPL35 RPL35A RPL38 RPL4 RPL5 RPL7A RPL8 RPS12 RPS13 RPS14 RPS15 RPS17 RPS18 RPS19 RPS20 RPS24 RPS25 RPS27 RPS27A RPS4X RPS4Y1 RPS4Y2 RPS5 RPS6 RPS7 RPS8 RPS9 RPSA RTCB RTN4 S100A4 SBDS SDCBP2 SEPTIN7 SERPINH1 SFN SFPQ SLC16A3 SLC3A2 SND1 SNRPA SNRPD3 SNRPE SRP72 ST13 STRAP SUMO2 SYNCRIP TAGLN2 TCP1 TES TFRC TKT TLN1 TMED10 TOP2A TPT1 TWF2 TXN TXNDC2 TXNDC8 UBA1 UBC UBE2N VCP VIM WDR1 XRCC5 YWHAB YWHAE YWHAG YWHAH YWHAQ YWHAZ
Column: mmc5.xlsx-D_-RNAvirus_RBPome-Unnamed_1

Genes (259): ABCE1 ACO1 ACTN1 ADK AHCYL2 ALDH1A1 ALDH1L1 ALDOA ANXA11 ANXA2 ANXA7 APEX1 ARCN1 ARF1 ARPC1B ASS1 ATP1A1 ATP5F1A BASP1 BTF3 BUB3 BZW1 BZW2 CAVIN1 CCT2 CCT3 CCT4 CCT5 CCT6A CCT6B CCT7 CCT8 CD44 CFL1 CLTC CNP COPB1 COPG1 CORO1B CPNE3 CRIP2 CRYAB CSRP1 CSTB CTNNA1 DARS1 DBI DCD DDX17 DDX3Y DDX5 DHX15 DHX9 DMGDH DSP EEF1A1 EEF1A2 EEF1G EEF2 EHD1 EIF2S1 EIF2S3 EIF3B EIF3C EIF3CL EIF3E EIF3L EIF4A1 EIF4A3 EIF4E EIF5AL1 ELAVL1 ENO1 EPHA2 EPHB2 EPRS1 ETF1 EZR FARSA FARSB FASN FDPS FKBP4 FLNA FN1 GDI2 GIPC1 GLRX3 GNB1 GNB2 GRB2 GSTP1 H4C1 H4C11 H4C12 H4C13 H4C14 H4C15 H4C16 H4C2 H4C3 H4C4 H4C5 H4C6 H4C8 H4C9 HARS2 HMGB1 HNRNPA1 HNRNPA1L2 HNRNPA2B1 HNRNPC HNRNPD HNRNPDL HNRNPK HNRNPU HSP90AA1 HSP90AB1 HSPA4 HSPA5 HSPA6 HSPA8 HSPB1 IDH1 IFI44L IMPDH2 IPO5 ITGB4 LDHAL6A LDHAL6B LDHC LGALS1 LGALS3 LLGL2 LMNA LRP1 MAGOH MARS1 MAT2A MDH2 MSN MTHFD1 MYH9 NCAM1 NDRG1 NME1 NPM1 NQO1 NUCLEOLIN NUDT5 PABPC4 PAFAH1B3 PAICS PARP1 PCBP1 PDCD6IP PDIA4 PEBP1 PFN1 PHGDH PKM PLEC PPIA PPIB PPP1CC PRDX1 PRMT1 PRPF19 PSMA1 PSMA6 PSMC1 RACK1 RAN RDX RIDA RPL10A RPL12 RPL13A RPL14 RPL17 RPL18 RPL18A RPL19 RPL22 RPL23 RPL23A RPL27 RPL28 RPL3 RPL31 RPL32 RPL35 RPL35A RPL38 RPL4 RPL5 RPL8 RPS12 RPS13 RPS14 RPS15 RPS19 RPS20 RPS24 RPS27 RPS27A RPS4X RPS4Y1 RPS4Y2 RPS5 RPS6 RPS7 RPS8 RPSA RTCB RTN4 S100A4 SBDS SDCBP2 SEPTIN7 SERPINH1 SFN SFPQ SLC16A3 SLC3A2 SND1 SNRPA SNRPD3 SNRPE SRP72 ST13 STRAP SUMO2 SYNCRIP TAGLN2 TCP1 TES TFRC TKT TLN1 TMED10 TOP2A TPT1 TWF2 TXN TXNDC2 TXNDC8 UBA1 UBC UBE2N VCP VIM WDR1 XRCC5 YWHAB YWHAG YWHAH YWHAQ YWHAZ
Column: mmc5.xlsx-D_-RNAvirus_RBPome-ADDITIONAL_GENE_ANNOTATIONS

Genes (185): ACO1 ACTN4 AHNAK AIMP1 ANXA11 ANXA2 ARF1 ARPC1B ASS1 ATP1A1 ATP5F1B BASP1 BFAR CANX CAT CC2D1B CCT2 CCT3 CCT4 CCT5 CCT6A CCT6B CCT7 CD44 CFL1 CLTC CNP COPA CORO1A CPNE3 DARS1 DCD DDX17 DDX21 DDX3X DHX9 DKC1 DNAJA1 DSP DYNC1H1 EEF1A1 EEF1A2 EEF2 EFTUD2 EIF3A EIF5A2 ENO1 EZR F11R FASN FHL1 FLNA FN1 GANAB GARS1 GCN1 GDI2 GNB2 GSTP1 H1-1 H1-2 H1-5 H4C1 H4C11 H4C12 H4C13 H4C14 H4C15 H4C16 H4C2 H4C3 H4C4 H4C5 H4C6 H4C8 H4C9 HLA-A HNRNPA1 HNRNPF HNRNPH1 HNRNPM HNRNPR HSP90AB1 HSP90B1 HSPA1L HSPA2 HSPA5 HSPA8 HSPA9 HSPB1 HSPD1 HYOU1 KPNA2 KPNB1 LDHB LGALS1 MACROH2A1 MARS1 MDH1 MOV10 MSN MYH9 NAP1L4 NME1 NMT1 NUCLEOLIN NUDT21 P4HB PAAF1 PABPC1 PABPN1 PAFAH1B3 PARP1 PCBP1 PDCD6IP PDIA3 PEBP1 PFN1 PHGDH PIN4 PKM PLEC POLR2B PPIA PPIB PRDX1 PRDX3 PRKDC PRPF8 PSMB1 PTBP1 PTPRC PTPRJ PURA QSOX1 RACK1 RALY RAN RCC2 RDX RNH1 RPL13 RPL18A RPL24 RPL3 RPL7A RPL7L1 RPN1 RPS16 RPS27A RPS8 RTCA SDCBP SERPINH1 SLC3A2 SNRNP200 SNUPN SRP14 SRSF3 SRSF7 SSRP1 ST13 SUMO1 SYNCRIP TCP1 TEP1 TFRC TLN1 TMED10 TNC TNPO1 TTN UBA1 UBA52 UBC UPF1 VCP VIM WARS1 WDR1 XPO5 XPOT XRCC5 YWHAB YWHAZ
Column: mmc5.xlsx-E_Retrovirus_RBPome-GENES

Genes (184): ACO1 ACTN4 AHNAK AIMP1 ANXA11 ANXA2 ARF1 ARPC1B ASS1 ATP1A1 ATP5F1B BASP1 BFAR CANX CAT CC2D1B CCT2 CCT3 CCT4 CCT5 CCT6A CCT6B CCT7 CD44 CFL1 CLTC CNP COPA CORO1A CPNE3 DARS1 DCD DDX17 DDX21 DDX3X DHX9 DKC1 DNAJA1 DSP DYNC1H1 EEF1A1 EEF1A2 EEF2 EFTUD2 EIF3A EIF5A2 ENO1 EZR F11R FASN FHL1 FLNA FN1 GANAB GARS1 GCN1 GDI2 GNB2 GSTP1 H1-1 H1-2 H1-5 H4C1 H4C11 H4C12 H4C13 H4C14 H4C15 H4C2 H4C3 H4C4 H4C5 H4C6 H4C8 H4C9 HLA-A HNRNPA1 HNRNPF HNRNPH1 HNRNPM HNRNPR HSP90AB1 HSP90B1 HSPA1L HSPA2 HSPA5 HSPA8 HSPA9 HSPB1 HSPD1 HYOU1 KPNA2 KPNB1 LDHB LGALS1 MACROH2A1 MARS1 MDH1 MOV10 MSN MYH9 NAP1L4 NME1 NMT1 NUCLEOLIN NUDT21 P4HB PAAF1 PABPC1 PABPN1 PAFAH1B3 PARP1 PCBP1 PDCD6IP PDIA3 PEBP1 PFN1 PHGDH PIN4 PKM PLEC POLR2B PPIA PPIB PRDX1 PRDX3 PRKDC PRPF8 PSMB1 PTBP1 PTPRC PTPRJ PURA QSOX1 RACK1 RALY RAN RCC2 RDX RNH1 RPL13 RPL18A RPL24 RPL3 RPL7A RPL7L1 RPN1 RPS16 RPS27A RPS8 RTCA SDCBP SERPINH1 SLC3A2 SNRNP200 SNUPN SRP14 SRSF3 SRSF7 SSRP1 ST13 SUMO1 SYNCRIP TCP1 TEP1 TFRC TLN1 TMED10 TNC TNPO1 TTN UBA1 UBA52 UBC UPF1 VCP VIM WARS1 WDR1 XPO5 XPOT XRCC5 YWHAB YWHAZ
Column: mmc5.xlsx-E_Retrovirus_RBPome-Unnamed_1

Genes (170): ACO1 AHNAK AIMP1 ANXA11 ANXA2 ARF1 ARPC1B ASS1 ATP1A1 ATP5F1B BASP1 CAT CC2D1B CCT2 CCT3 CCT4 CCT5 CCT6A CCT6B CCT7 CD44 CFL1 CLTC CNP COPA CORO1A CPNE3 DARS1 DCD DDX17 DDX21 DDX3X DHX9 DKC1 DNAJA1 DSP DYNC1H1 EEF1A1 EEF1A2 EEF2 EFTUD2 EIF3A EIF5A2 ENO1 EZR F11R FASN FHL1 FLNA FN1 GANAB GARS1 GCN1 GDI2 GNB2 GSTP1 H1-1 H1-2 H1-5 H4C1 H4C11 H4C12 H4C13 H4C14 H4C15 H4C16 H4C2 H4C3 H4C4 H4C5 H4C6 H4C8 H4C9 HNRNPA1 HNRNPF HNRNPM HSP90AB1 HSP90B1 HSPA2 HSPA5 HSPA8 HSPA9 HSPB1 HSPD1 KPNA2 KPNB1 LDHB LGALS1 MACROH2A1 MARS1 MDH1 MOV10 MSN MYH9 NME1 NMT1 NUCLEOLIN NUDT21 P4HB PAAF1 PABPC1 PABPN1 PAFAH1B3 PARP1 PCBP1 PDCD6IP PDIA3 PEBP1 PFN1 PHGDH PIN4 PKM PLEC POLR2B PPIA PPIB PRDX1 PRDX3 PRKDC PTBP1 PTPRJ PURA QSOX1 RACK1 RALY RAN RDX RPL13 RPL18A RPL24 RPL3 RPL7L1 RPN1 RPS16 RPS27A RPS8 RTCA SDCBP SERPINH1 SLC3A2 SNRNP200 SNUPN SRP14 SRSF3 SRSF7 SSRP1 ST13 SUMO1 SYNCRIP TCP1 TEP1 TFRC TLN1 TMED10 TNC TNPO1 TTN UBA1 UBA52 UBC UPF1 VCP VIM WARS1 WDR1 XPO5 XPOT XRCC5 YWHAB YWHAZ
Column: mmc5.xlsx-E_Retrovirus_RBPome-ADDITIONAL_GENE_ANNOTATIONS

Paper: PMC7482619 (part 2 of 2)
